Paper: PMC10298993
Source: Rummagene, which extracts columns of genes from supplementary tables. Genes are given as human symbols even where the study used another organism, and not in the table's order.

Column: ijms-24-10319.pdf-5-Gene
Genes (10): EIF2B5, EIF2B2, ATF4, ATF5, UBQLN2, EIF2B4, UBQLN3, EIF2S3, EIF2S1, EIF2A

Column: ijms-24-10319.pdf-6-Unnamed_0
Genes (22): UBQLN2, HSPB6, HSP90AB1, HSP90B1, HSPA9, EIF2S3, ATF5, EIF2B4, EIF2A, EIF2B2, HSPBP1, EIF2S1, ATF4, UBQLN3, HSPD1, HSF1, HSPB8, HSPA8, HSPA5, EIF2B5, HSPB1, HSPB3

Column: ijms-24-10319.pdf-7-HSF1
Genes (11): HSP90AB1, HSP90B1, HSPA5, HSPB3, HSPA8, HSPBP1, HSPB8, HSPA9, HSPB1, HSPB6, HSPD1

Column: ijms-24-10319.pdf-7-Unnamed_0
Genes (10): HSPA4, HSBP1L1, HSPB8, HSPB6, HSPA8, HSPA14, HSPA5, HSPA13, HSP90B1, HSPB1
